Paper: PMC9459094 (part 2 of 4)
Source: Rummagene, which extracts columns of genes from supplementary tables. Genes are given as human symbols even where the study used another organism, and not in the table's order.

Column: Table1.XLSX-Supplementary_Table_6-Unnamed_3
Caption: Click here for additional data file
Genes (28): AGO2, ALDH4A1, CARM1, CBX6, CRISPLD2, CRTC1, DBNL, EPB41L5, FBXO28, FCRLB, HAND2, HIF1AN, MFRP, MLEC, NCOR2, NFIC, NOL4L, NUS1, PLPP3, REEP5, SF1, SIDT2, SLC25A22, STC2, TNRC6B, ZIC4, ZNF740, ZNF865

Column: Table1.XLSX-Supplementary_Table_6-Unnamed_4
Caption: Click here for additional data file
Genes (68): ACO2, ADAM22, ADGRA2, ADO, ADPRHL1, AGO2, AGRN, AKR1C3, BIN3, CAMK2B, CCDC180, CCDC77, CES2, CLIC5, CRACD, CREB3L1, CRISPLD2, CRLF2, CRTC1, CTBP1, DCSTAMP, DESI2, DGAT1, ELN, EPB41L5, EPCIP, FBXO28, FLAD1, FOSB, FSCN1, GBGT1, GNB1, HAND2, HOMER2, HPSE, IMP4, IYD, JHY, KNOP1, LEFTY2, LRRC8A, MRTFA, NCOR2, NOL4L, NUS1, PLEKHA1, PLPP3, PLTP, PLXNA2, POLL, PPP6R1, RUNX1, S100A7A, SETD9, SF1, SIDT2, SLA, SLC68A1, SLC6A8, STRA6, SUSD1, TLE1, TMC8, TMEM183A, TNPO2, ZFPM2, ZNF740, ZNF865

Column: Table1.XLSX-Supplementary_Table_6-Unnamed_6
Caption: Click here for additional data file
Genes (369): AAK1, ABCB9, ABI2, ABL1, ABL2, ACER2, ACSL6, ACTR10, ADCY9, AJAP1, ANKRD49, APBA1, AQP4, ARFGEF1, ARHGAP20, ARHGAP28, ARHGEF15, ARHGEF38, ATP8B4, AURKB, AZI2, B3GNT7, BACE2, BACH1, BCAT1, BEND4, BIRC6, BLOC1S6, BNC2, BRAP, C1GALT1, CALM1, CALM3, CASK, CBFA2T3, CCDC39, CCDC47, CCM2L, CCND2, CCNJ, CDC20B, CDC25A, CDC34, CDC73, CDIN1, CDK8, CDKN1B, CDV3, CDYL, CELF2, CEP350, CHRD, CLCN5, COL14A1, COL1A1, COL1A2, COL24A1, COL3A1, CPD, CPEB3, CPM, CREBL2, CTDSP2, DCAF15, DCDC2, DDX19A, DDX19B, DERL2, DIAPH2, DIP2A, DOCK3, DOK6, DYRK2, E2F7, EBF1, EEA1, EEF2K, EEIG2, EIF2S2, ELAVL4, ELF4, ELK4, ENTPD4, EPC2, EPHA7, EPS15, ERG, ERGIC2, ERI2, ERLIN2, EXOC5, EXOC8, EYA4, FAM110B, FAM222B, FAM241A, FAM53C, FAXC, FBXO45, FGF14, FLRT1, FNIP1, FOXP2, FRMD4B, FRMD5, FRRS1L, GALC, GAN, GAS7, GATA6, GCNT4, GLTP, GNPTG, GPC4, GPCPD1, GPR156, GRPEL2, GSPT1, GTF2A1, GYG2, HABP4, HAND1, HDAC9, HDX, HIP1, HLF, HMGA1, HMGA2, HOOK1, HOXA5, HOXA7, HOXA9, HOXB1, HOXB6, HOXB7, HOXB8, HOXC8, HP1BP3, IBSP, ICOS, IGDCC4, IGF1, IGF2BP1, IGF2BP3, ING5, IQCJ-SCHIP1, KATNBL1, KCNC2, KCNJ13, KCNJ2, KCNQ5, KCNV1, KCTD21, KDM5A, KLHDC8B, KLHL15, KLHL23, KMT2E, KMT5A, LARP4, LCOR, LCORL, LETMD1, LIN28A, LIN28B, LONRF3, LRIG2, LRIG3, LRP1B, LRRC17, LRRC4B, LRRTM3, LTN1, MAGT1, MANEAL, MAP3K1, MAP4K3, MAPK1, MAPK8, MARS2, MBNL2, MED28, MGAT4A, MIEF1, MOGS, MRRF, MRS2, MSI2, MTCL1, MTMR3, MTRES1, NAP1L1, NCS1, NDUFC2-KCTD14, NECTIN3, NEDD4L, NEMP1, NEURL1B, NHS, NKAPD1, NME4, NOL4L, NOP9, NR2C2, NR6A1, NRAS, NRK, NRXN1, NUP155, NXPE3, OCEL1, OPCML, OSMR, OTUD6B, OTX1, PACRGL, PALD1, PANK2, PAPOLG, PARD6B, PARP8, PAX7, PBX1, PBX3, PCDH19, PCYT1B, PDGFRA, PEG10, PFKFB3, PHF20, PIGU, PLEKHA3, PLEKHA8, PLPP6, PLPPR5, POLR2D, POLR3D, POTEE, POTEG, POTEM, PPL, PPP1R15B, PPP1R16B, PPP6R2, PRDM5, PRICKLE1, PRLR, PRUNE2, PSENEN, PSMD11, PTPRG, QTMAN, RAD23B, RAD9B, RALBP1, RANBP10, RANBP2, RAP1GAP2, RASGRP1, RASSF3, RAVER2, RBPJ, RCC2, RDX, RGL2, RGS17, RICTOR, RIOK3, ROCK1, RPGRIP1L, RPS15, RSBN1L, RSPO2, RTL8A, RTL8C, RUFY3, RXFP2, SALL3, SAP30L, SCHIP1, SCRT2, SDCBP, SEMA3A, SENP6, SEPTIN7, SERP1, SFMBT1, SLC25A22, SLC2A12, SLC30A6, SLC31A1, SLC49A4, SLC8A2, SLC9A6, SLF2, SMAD6, SMARCC1, SMCR8, SMURF1, SNAP91, SNTB2, SNX16, SOCS2, SOCS4, SORCS1, SOX11, SOX12, SPINDOC, SPRED1, SPTSSA, SRD5A3, SSR1, STEAP2, STOX2, SUDS3, SUV39H1, SYNCRIP, SYT9, TAFA5, TAOK1, TBPL1, TEAD3, TGFBR3, TMEM121B, TMEM143, TMEM245, TMOD2, TMX1, TOX3, TRANK1, TRERF1, TSC1, TSPAN12, TSPAN18, TTL, UBE2G2, UCKL1, UHRF2, USP15, USP31, VCF1, VSNL1, WDR37, WIPF2, XKR4, XKRX, YIPF6, YOD1, YY1, ZBTB10, ZBTB26, ZBTB39, ZCCHC3, ZDHHC21, ZG16, ZMYND11, ZNF200, ZNF248, ZNF281, ZNF354B, ZNF385D, ZNF395, ZNF462, ZNF507, ZNF516, ZNF652, ZNF689, ZNF710, ZNF804B

Column: Table1.XLSX-Supplementary_Table_6-Unnamed_7
Caption: Click here for additional data file
Genes (368): A2ML1, AAK1, ABCB9, ABI2, ABL1, ACAD8, ACER2, ADGRE2, ALDH1L2, ANAPC7, AQP4, ARFGEF1, ARHGAP28, ARHGEF38, ATP5MG, ATP8B4, ATRNL1, AUH, BACH1, BCAT1, BCDIN3D, BCL11A, BEND4, BRAP, C6orf120, C9orf72, CACNA2D1, CACNB4, CADM2, CALM1, CASK, CBFA2T3, CCDC47, CCL23, CCM2L, CCNJ, CD24, CDC34, CDKN1B, CDYL, CEP350, CLIP1, COL14A1, COL15A1, COL1A2, COL3A1, COL8A2, COLEC11, CPA3, CPD, CPEB3, CPM, CREBL2, CTPS1, DAZ1, DAZ2, DAZ3, DAZ4, DCAF15, DCDC2, DCP2, DDHD1, DDX19A, DDX19B, DENND6A, DFFA, DICER1, DIP2A, DNAJC10, DNM3, DOC2A, DYNC2LI1, EEA1, EEF2K, EEIG2, EFCAB5, ELAVL4, ELF4, ELMOD2, ENPP1, EPHA3, EPHA7, ERG, ERI2, EXOC8, EYA3, FAM13C, FAS, FCRL4, FNIP1, FOXA1, FRMD4B, FZD3, GABRA2, GALC, GALNT7, GAN, GAS7, GATA6, GDNF, GDPD4, GGA3, GGCX, GLTP, GPATCH2L, GPCPD1, GPR156, GPRASP1, GRIK1, GRPEL2, GTF2A1, GYG2, HABP4, HAND1, HDX, HIP1, HMGA1, HMGA2, HMGB1, HOOK1, HOXA5, HOXA7, HOXA9, HOXB6, HOXB7, HOXC8, HP1BP3, IBSP, IFT56, IGDCC4, IGF2BP1, IGF2BP3, IL22RA2, ING5, INO80D, IQCH, ITPRIPL2, JAZF1, KATNBL1, KCNC2, KCNJ2, KCNQ5, KCTD21, KDM5A, KLHL23, KLHL4, KRTAP24-1, LAMA4, LARP4, LCOR, LDOC1, LGALS8, LHFPL2, LIN28A, LIN28B, LIX1L, LONP2, LRIG2, LRIG3, LRP1B, LRP4, LRRTM3, LSG1, LTN1, MAP3K1, MAP3K21, MAP4K3, MAPK8, MARS2, MCM9, MECP2, MGAT4A, MIEF1, MITF, MRC1, MRPL19, MRS2, MSI2, MTRES1, NAP1L1, NAV2, NDUFB6, NEDD4L, NEMP1, NKAPD1, NME4, NME9, NOSTRIN, NR2C2, NR6A1, NRAS, NRXN1, NTN4, NXPE3, ODF2L, OPA1, OPA3, OPCML, OR7D2, ORMDL1, OSMR, OTX1, P2RY1, PACRGL, PALD1, PANK2, PAPOLG, PAPPA, PARD6B, PARP8, PBX1, PBX3, PCDH19, PDGFRA, PGAP1, PHC3, PHF20, PHF8, PHOSPHO2-KLHL23, PLD1, PLEKHA8, PLIN2, PLN, PLPP6, PLPPR5, POLR3D, PPP1R12B, PPP1R15B, PPP1R16B, PPT2, PRELID2, PRICKLE1, PRKG1, PRLR, PRR23A, PRSS12, PRTG, PSMB2, PSMD11, PTBP2, PTGER3, PTGR1, PTK2, PTPRG, PUM2, PYGO1, QTMAN, RAB29, RALGPS1, RAP1A, RASGRP1, RASSF3, RAVER2, RBBP4, RBM12B, RBM26, RBM8A, RBPJ, RCC2, RDH10, RDH11, RDX, REPIN1, RET, RFC3, RGL2, RGS6, RICTOR, RIMOC1, RIPOR2, RLIM, RNF10, RNF180, RNMT, RPP25L, RPS27A, RSPO2, RTL8A, SALL3, SCCPDH, SCRT1, SEMA3A, SENP1, SERP1, SFMBT1, SFT2D3, SIRT5, SLC25A35, SLC25A5, SLC2A12, SLC31A1, SLC35F4, SLC39A9, SLC49A4, SLC9A2, SLC9A6, SLC9B2, SMAD6, SMARCAD1, SMARCC1, SMC3, SMCR8, SNX16, SNX17, SNX24, SNX4, SOCS4, SORCS1, SOX11, SOX12, SPRED1, SRRT, ST6GALNAC5, STMP1, STOX2, SULT2A1, SUOX, SYNCRIP, TAFA5, TBPL1, TEAD3, TGFB1I1, TGFBR3, TKTL2, TMEM121B, TMEM143, TMEM87A, TMOD2, TMX1, TOX3, TRERF1, TRHDE, TRMT10A, TRMT1L, TRPC3, TRPM3, TSPAN12, TSPAN18, TSTD3P, TYW5, UHRF2, USP15, USP25, USP48, VAX1, VCF1, VSNL1, WASL, WDR37, WNK3, XAF1, XCL1, YOD1, YY1, ZBTB10, ZBTB26, ZBTB39, ZDHHC21, ZMYND11, ZNF268, ZNF281, ZNF354A, ZNF385B, ZNF473, ZNF507, ZNF516, ZNF710, ZNF850

Column: Table1.XLSX-Supplementary_Table_6-Unnamed_10
Caption: Click here for additional data file
Genes (277): AKAP19, APOOL, APPL1, ARID1A, ARID4B, ARL5B, ARMC3, ATF7IP, ATP1A2, BCAT1, BEND6, BRD3, C19orf44, C1orf94, C2orf69, C6orf120, CAPRIN1, CASQ2, CAVIN2, CBX3, CCDC141, CCDC186, CCNT1, CCSER1, CCT7, CD47, CDK14, CELF2, CEMIP, CEP20, CHRNA3, CILK1, CIT, CLEC4D, CMAS, CMIP, CNIH1, COL11A1, CPEB2, CPPED1, CPXCR1, CREBBP, CRTAC1, CRYBG1, CSNK1G2, CTDSPL2, DCDC2, DEDD, DENND11, DHFR, DHFR2, DIPK2A, DISC1, DLC1, DLD, DMXL1, DNAJC24, DNAL1, DTNA, EIF4E, EIF5AL1, EML1, ERV3-1, EYA2, FMO5, GABRR2, GALNT11, GALNT13, GALNT7, GARIN2, GNAI3, GNAO1, GNG13, GNS, GPALPP1, GPR137C, GUCY1A1, H2AZ2, HAPSTR1, HECA, HEPHL1, HEXIM1, HINT3, HIVEP1, HOXA4, HS3ST3B1, HTR2C, HYCC2, IL7, ILDR2, INA, INO80D, INTU, IRAK1BP1, IRS1, ITGA2, JMY, KCNAB3, KDELR2, KIF15, KITLG, KMT2A, KMT2C, KPNA6, LAMP2, LGI2, LIFR, LILRA1, LOC100533997, LRCH1, LRP1, LSMEM1, LYRM4, MAB21L1, MAP1B, MAP3K20, MAPK1, MAPK6, MBLAC2, MEAF6, MEF2C, MEIS1, MLANA, MSI2, MSRB3, MTM1, MTTP, MYH10, MYT1L, NEDD9, NOL9, NSL1, NTRK2, NUDT5, NYAP2, OGN, ONECUT2, OPALIN, OSBP2, PABIR1, PAK3, PALM2AKAP2, PAQR8, PARM1, PARP8, PCDH17, PCDH8, PCDHB16, PCLAF, PCNP, PDE1A, PEX5L, PGPEP1L, PHACTR2, PIAS2, PITPNC1, PLEKHF2, PLXDC2, PNRC2, POTEF, POTEM, PPP2CA, PPP6R3, PRKG1, PROX1, PRRX1, PSG1, PSMA5, PSMD14, PTBP3, PTGIS, PTS, PXMP4, RANGRF, RAP1A, REEP1, RHOBTB1, RIC3, RMDN2, RNF170, RORB, RUNDC3B, SCN1A, SCRG1, SDK1, SEMA4F, SEPTIN7, SERINC5, SH3TC2, SHISA9, SLC16A14, SLC16A7, SLC18A2, SLC25A13, SLC35E3, SLC37A1, SLC39A3, SLC6A2, SMAD5, SMARCD2, SORL1, SPACA1, SPAST, SPMAP1, SPOP, SPRY1, SPRY2, SPTY2D1, SRF, SRPX, STN1, SYCP3, SYNCRIP, SYT4, TANC1, TBCK, TBL1XR1, TBR1, TCF4, TCTN1, TDP1, TECPR2, TGFBR1, THAP6, THAP9, THBD, THRB, TIGAR, TLCD4, TMEFF2, TMEM123, TMEM243, TMEM65, TMPO, TOX2, TP53INP1, TPRG1L, TRAK1, TRIM13, TRNT1, TRPC3, TRUB2, TSNAX, TTLL7, TYW1, UBE2Z, UNKL, UQCC6, UTP15, VASN, VPS8, VTI1A, WDR48, ZBED8, ZBTB8A, ZC3H12B, ZDHHC15, ZFAND5, ZFR, ZNF14, ZNF24, ZNF365, ZNF367, ZNF37A, ZNF451, ZNF516, ZNF568, ZNF592, ZNF655, ZNF703, ZNF763, ZNF792, ZNF83, ZRANB1, ZSCAN18, ZXDC, ZYG11B

Column: Table1.XLSX-Supplementary_Table_6-Unnamed_13
Caption: Click here for additional data file
Genes (596): AAK1, AASDH, ABCA1, ABHD5, ABI1, ABLIM3, ACVR2B, ADAM22, ADAMTS3, ADAMTSL3, AGPS, AHNAK, AK3, AK4, AKAP5, AKAP9, ALDH3A2, ALX4, AMOT, ANGPTL5, ANKRD17, ANKRD44, ANKRD46, ANKRD61, ANOS1, ANXA8, ANXA8L1, AP4S1, APBB2, API5, APLF, APOH, AREL1, ARHGAP12, ARHGAP15, ARHGEF12, ARID2, ARL11, ARL15, ARL6IP1, ARL6IP6, ARMC8, ARSB, ASAH2B, ASAP2, ATAD1, ATF1, ATF6, ATP5MC3, ATP6V1A, ATP6V1C2, ATP9B, AUNIP, BCAR3, BCLAF1, BLOC1S6, BOLA2-SMG1P6, BTNL9, C14orf39, C17orf100, C9orf40, CACNB4, CACYBP, CAD, CALD1, CALHM5, CAPN6, CAPRIN1, CAPZA2, CASD1, CBFA2T3, CBFB, CBLB, CBLL1, CBLN1, CCDC85C, CCDC88A, CCSER2, CD151, CD1D, CD2AP, CD44, CDC42BPA, CDH7, CDK15, CDK5R1, CDNF, CDS1, CELF2, CELSR2, CENPL, CEP85L, CFL2, CHAD, CHST15, CHSY3, CIMAP3, CLRN1, CLTC, CNOT7, CNR1, COL12A1, CPD, CPEB3, CREB1, CREBBP, CREBRF, CREBZF, CREM, CUL2, CYB5R4, CYP19A1, CYP1B1, CYP20A1, DACH2, DAZAP1, DCLK1, DCX, DDIT4, DDX3X, DENND1B, DEPDC1B, DERL2, DIO2, DIRAS2, DLX2, DNAAF5, DNAJB9, DNHD1, DONSON, DPF3, DPY19L3, DPY19L4, ECM2, EDARADD, EDEM1, EFHD2, EIF3M, EIF4E3, ELOC, ELOVL4, EMC1, EP300, EPAS1, EPB41L5, EPHA5, ERI1, ERMAP, ERMP1, EVI2A, EVI5, EXOC5, EXOC6B, FAM13B, FAM199X, FAM20B, FANCD2, FBXL20, FCHO2, FDX1, FGF2, FGF7, FLRT3, FMN2, FOXA3, FOXJ3, FRMD4B, FRY, FSD2, FUBP1, FUS, FXR1, G3BP2, G6PC2, GABPA, GABRA1, GABRA4, GABRG3, GALNT7, GCNT1, GCNT2, GCNT4, GDE1, GFOD2, GIMAP2, GIT2, GLP1R, GLUL, GNA12, GNPTAB, GOLIM4, GORAB, GOSR1, GPAT3, GPATCH2L, GPR137C, GPR158, GPR62, GPR83, GPR85, GREM1, GRIA4, GRK3, GTF2A1, GTF2H3, GUCY1A2, HBS1L, HDAC9, HHIPL2, HIC2, HIRA, HLA-B, HNF1B, HOXC13, HS2ST1, HS3ST5, HSF5, HSPA5, HYCC2, ID2, ID4, IFFO2, IFT54, IGF1, IL15, INTS8, ISY1, ITGA3, ITGA5, ITGA6, ITK, ITPK1, JAM3, KANK1, KATNBL1, KCNJ1, KCNJ5, KDM6A, KIAA1958, KIF5A, KIRREL1, KLF13, KLHL11, KLHL3, KLHL7, KLK10, KMT5B, KNCN, KPNB1, KRABD2, KRABD4, KRT73, LACTB, LARS1, LCLAT1, LIN28B, LIPT2, LLGL2, LMNA, LMO3, LPAR4, LPAR5, LRP2, LRRC1, LRRC57, LRRC8C, LRRIQ4, LRRTM2, LSAMP, LSM8, LSS, LYRM2, MAGT1, MAP3K15, MAP3K21, MAP3K5, MAP3K7CL, MAPK8, MAPKAPK2, MAPRE1, MARK1, MARS2, MBD4, MBL2, MCC, MCCC2, MDGA2, MED13, MEF2C, MEIOC, METAP1D, MIER1, MIPOL1, MLLT6, MMP20, MON2, MPRIP, MRGPRX3, MRPL16, MRPL30, MS4A7, MSR1, MTF2, MTHFD2, MTMR10, MVB12B, MYBL1, MYO10, MYSM1, NAA16, NAA25, NABP1, NACC2, NANOS1, NAPG, NCOA1, NCOA7, NDUFB6, NECTIN2, NEDD4, NET1, NETO1, NHLRC2, NIN, NLK, NLRP1, NPY2R, NR2E3, NRBP2, NRG1, NSL1, NSUN7, NUFIP2, NUMB, NUTF2, NWD2, OPHN1, OPRPN, ORMDL1, OSBPL3, OTUD6B, PAIP2, PAK4, PAK5, PANK3, PATZ1, PAWR, PCDH17, PCDH7, PCGF5, PCMTD1, PCSK5, PCYOX1, PDE3B, PDE4B, PDE5A, PDE7B, PDE8A, PDK4, PDPK1, PDS5A, PDS5B, PECR, PEX1, PEX26, PGRMC2, PHF3, PHLDA1, PHYHIPL, PIGA, PIGBOS1, PIH1D2, PIK3C2A, PIK3R1, PLEKHA3, PLPP3, PNOC, PNRC1, POLH, PON2, PPHLN1, PPM1K, PPP1R12B, PPP1R1C, PPP2R2A, PPP2R2B, PPP2R5E, PPP4R2, PRKAA2, PRKX, PRPS2, PSG1, PSIP1, PTAR1, PTER, PTPN21, PTPN3, PXN, QNG1, RAB29, RAB3C, RAB6A, RAB6C, RAB6D, RABEP1, RABGAP1, RAD51B, RALGAPA2, RALGPS2, RALYL, RANBP6, RANBP9, RAP2A, RAPH1, RASEF, RB1, RBM27, RBM47, RBMS2, RBPJ, RETSAT, RFX3, RIGI, RILPL1, RIMS2, RNF217, RNF6, RNGTT, ROCK2, RORA, RP1, RPAP3, RPL13, RRP15, RSBN1, RTL3, RUNX1, SBNO1, SCAF11, SCAF4, SCD, SDC2, SEC16B, SEC62, SECISBP2L, SELENOP, SEMA3A, SEMA3E, SERPINE2, SESN3, SESTD1, SETD2, SFRP4, SGPP1, SGPP2, SH2D5, SH3GLB1, SHPRH, SINHCAF, SLC11A2, SLC12A6, SLC13A1, SLC17A6, SLC22A5, SLC24A2, SLC26A7, SLC30A9, SLC38A1, SLC39A10, SLC44A5, SLC49A4, SLC4A7, SLC6A11, SLC6A3, SLC6A4, SLC7A1, SLC7A13, SLF2, SLFN11, SLITRK3, SLITRK6, SMARCE1, SMIM24, SMNDC1, SMOC1, SNX2, SORCS1, SORL1, SORT1, SOS2, SOWAHC, SPINK8, SPIRE2, STAP1, STAU1, STMN2, STON2, STRIP2, STX2, STYXL1, SUV39H2, SYNJ2BP, SYNPO2, SYT14, SYT4, TAB2, TAF2, TAF4B, TAOK1, TBC1D4, TCAF1, TENM3, TFDP1, TFEC, TGFBR3, TIPE1, TLCD4, TMED7, TMEM106B, TMEM107, TMEM168, TMEM170A, TMEM196, TMEM215, TMEM220, TMEM45B, TMEM62, TMSB4X, TNFRSF19, TNFSF10, TNRC6B, TOB1, TPPP, TRA2B, TRAPPC13, TRIM10, TRIM2, TRIM22, TRIM72, TRIP11, TRMT10B, TRMT61B, TSPAN14, TSPAN2, TTC21A, TTN, UBE2G1, UBE2H, UBE2J1, UBQLNL, UBR5, UBXN2B, UFM1, UGT8, UNC119B, UNC80, UPRT, UQCRB, USP37, USP38, USP6NL, VGLL4, WDR26, WDR36, WDR47, WFDC8, WNK1, XRN2, YARS2, YBX1, YTHDF3, ZBTB20, ZBTB24, ZBTB4, ZBTB43, ZC3HAV1, ZDHHC21, ZFTRAF1, ZHX1-C8orf76, ZMAT3, ZNF138, ZNF217, ZNF281, ZNF347, ZNF367, ZNF426, ZNF507, ZNF530, ZNF585B, ZNF678, ZNF736, ZNF740, ZNF83, ZNF99, ZNRF2, ZXDB

Column: Table1.XLSX-Supplementary_Table_6-Unnamed_16
Caption: Click here for additional data file
Genes (576): ABHD17B, ABHD18, ABO, ABR, ABRAXAS1, ACSL1, ACSL4, ACTC1, ADAM23, ADAMTS5, ADCY3, ADGRG2, ADGRL2, ADH1B, ADK, ADNP, AFDN, AFTPH, AGAP4, AGAP5, AGAP6, AGAP9, AGO3, AIMP1, AJAP1, AKAP4, AKT3, ALDH1L2, ALDH3A2, ALDH6A1, ALG1, AMACR, AMER1, ANGPTL2, ANKRD17, ANKRD42, ANKRD44, ANLN, ANTXR1, APBB2, ARF6, ARHGAP5, ARHGEF9, ARID4B, ARMC8, ASF1A, ATAD2, ATF6, ATF7, ATP11A, ATP11B, ATP13A3, ATP2A2, ATP2C1, ATP6V1B2, ATP7A, ATRN, B3GALT1, B3GNT5, BACH2, BAG2, BCL11A, BEND6, BNC2, BRWD3, BTAF1, C10orf90, C1orf198, C1orf74, C6orf118, C9orf152, C9orf153, CACNB1, CACNG2, CALCOCO1, CAMK2N1, CAPN6, CAPZA1, CASP3, CBR4, CCDC174, CCDC191, CCDC89, CCDC91, CCL16, CD177, CDC50A, CDK6, CDKN2B, CDON, CEACAM1, CEBPZOS, CEP85L, CERK, CFAP210, CFLAR, CHAC2, CHIC1, CHMP2B, CIBAR1, CLCC1, CLDND1, CLEC9A, CMTM4, CNTLN, CNTNAP5, COBLL1, COG6, COL19A1, COL6A6, CORO6, CPOX, CRPPA, CSRNP2, CSRNP3, CTBS, CTNND2, CTSE, CUX1, CYBB, CYP26B1, CYP3A4, CYP7A1, CYREN, DBT, DCLK1, DDIT4, DDX19B, DEFB110, DEK, DENR, DESI2, DGKH, DIDO1, DIP2B, DIPK2A, DLGAP1, DLK2, DMD, DOP1A, DPP10, DPP4, DRAM1, DSCC1, DSG2, DYNLRB2, DYNLT1, E2F8, ECE1, EFHC1, EFNB2, EGR3, EIF1B, ELK4, EMB, ENAH, ENTPD1, EPB41L4B, EPHB2, ERAP1, ERG, ERICH4, ERO1B, ETV1, FAM120C, FAM227A, FASTKD2, FAT3, FBN1, FBXL20, FBXO33, FBXO4, FGD6, FGF12, FGF7, FLAD1, FLT1, FNBP1L, FNDC3B, FNIP1, FREM2, FRMD3, FSBP, FUT9, FUZ, FYB1, G2E3, GABBR2, GABRA6, GABRB3, GABRR1, GADL1, GALNT13, GFRA1, GINS3, GJA1, GK5, GLRA2, GLT6D1, GMCL1, GNAQ, GOLGA1, GOLT1B, GPBP1, GPM6A, GPNMB, GRB2, GRIA3, GRIN2A, GRM5, GRPEL2, GRPR, GTPBP2, HEG1, HGF, HIPK1, HLA-DPB1, HLF, HMCN1, HMX2, HSD17B3, HSPA1A, ICAM4, IL20RB, IL2RA, IMMP2L, INTS12, INTS6, IRAG1, IRS1, ISY1-RAB43, JCAD, KANSL1L, KAT6A, KCNJ13, KCNJ16, KCNJ3, KCNK10, KCNMB2, KCNQ3, KCNT2, KIF2B, KLF5, KLF7, KLHL13, KLHL15, KLHL23, KLHL29, KLHL9, KRABD1, KRTAP13-1, LACC1, LAMP2, LARP4, LCORL, LDB3, LHFPL3, LHFPL5, LIFR, LIN7A, LIPA, LIPG, LMNA, LOXL4, LPAR5, LPP, LRCH2, LRP3, LRP6, LRRC1, LRRC19, LRRC31, LRRC59, LRRC75A, LRRC8B, LRRFIP1, LYN, MAB21L1, MACC1, MAFA, MAGEE2, MAML1, MAP3K2, MAP3K21, MARS2, MASTL, MATN3, MATR3, MBL2, MBNL2, MDFIC, MED12, MFAP3, MGAM, MGRN1, MIA2, MIDEAS, MIPOL1, MMP16, MPZL2, MRPL12, MRTFB, MSANTD3-TMEFF1, MSL3, MTPAP, NAA15, NAALADL2, NCBP1, NEDD1, NEDD4L, NETO1, NETO2, NEURL1B, NEUROD1, NEXMIF, NHS, NHSL1, NOP2, NOX4, NPAT, NPPC, NR3C1, NR3C2, NRP2, NSD2, NTRK2, NUP58, NUS1, NXT1, OAS3, OLAH, OPRM1, OSBPL8, OSBPL9, OTULINL, PACRGL, PADI3, PAIP2B, PALLD, PANX3, PARP8, PATJ, PAX6, PBRM1, PCBD1, PCDH11X, PCDH11Y, PCDH18, PCDH7, PCGF3, PCGF5, PCID2, PCK2, PDE10A, PDE1C, PDE4C, PDP1, PDXDC1, PEAK1, PEX3, PGBD2, PHACTR2, PHF21B, PHOSPHO2-KLHL23, PHTF2, PIAS2, PID1, PIGV, PITPNB, PLA2G12A, PLAAT3, PLAG1, PLEKHM1, PLP1, PLXNA4, PM20D2, PMP2, PMS2, PNMA8B, PNPLA4, POU3F2, PPARGC1B, PPM1E, PPP6R3, PRDM10, PRDM4, PSG1, PTGES3, PUS7L, QKI, RAB13, RAB14, RAB22A, RAB3D, RAB43, RABGAP1L, RABL3, RAD51B, RAD54B, RALGAPA1, RANBP10, RASSF6, RBM3, RBM39, RBSN, REV3L, RGS7BP, RHEX, RHOBTB3, RHOQ, RILP, RIMKLA, RNF103, RNF126, RNF213, RNF217, RNGTT, RNLS, ROCK2, RP2, RPH3A, RPRD2, RPS6KA3, RPS6KC1, RRAS2, RTL3, RTL8A, SCARA3, SCLT1, SCYL2, SEC23IP, SEMA3A, SENP1, SENP6, SEPTIN4, SEPTIN7, SERTAD2, SETD9, SGCB, SGCD, SGTB, SH3BP5, SH3TC2, SHE, SIM1, SLC12A2, SLC12A8, SLC15A2, SLC17A1, SLC24A2, SLC25A53, SLC2A1, SLC2A12, SLC30A6, SLC35A5, SLC35E3, SLC35E4, SLC44A1, SLC4A4, SLC7A11, SLCO1A2, SMAD2, SMAD9, SNX16, SNX27, SNX29, SP3, SPACA1, SPAG8, SPINK14, SPOPL, SPRED1, SPRY2, SPTLC3, SRBD1, SRI, SRSF2, SSBP2, SSPN, ST6GAL2, STARD8, STIM2, STK31, STRN, SVIP, SYNJ2BP, SYPL1, TAOK1, TBC1D26, TBC1D7, TBCA, TBL1XR1, TBX15, TEAD1, TEX30, THNSL1, THUMPD3, TM2D2, TM7SF3, TMED4, TMEFF1, TMEM144, TMEM170B, TMEM18, TMEM209, TMEM215, TMEM220, TMEM236, TMEM255A, TMEM47, TMX4, TNFSF10, TNIK, TOGARAM1, TOMM20, TPM3, TPMT, TRAPPC10, TRIM5, TRMT10A, TSLP, TSPAN2, TXNL4B, UBE2V2, UGT3A1, ULK1, USP10, USP25, USP31, VAV3, VCAN, VENTX, VPS13C, WASF2, WDR26, WDR33, WDR35, WDR41, WNK3, WWOX, XKR4, XKR6, XPO4, XRCC5, YPEL2, YWHAQ, ZBTB10, ZBTB20, ZBTB44, ZBTB8B, ZC2HC1A, ZC3H12B, ZC3H12C, ZDHHC2, ZEB2, ZFPM2, ZFR, ZFX, ZNF189, ZNF277, ZNF287, ZNF37A, ZNF441, ZNF449, ZNF493, ZNF546, ZNF552, ZNF596, ZNF737, ZNF90, ZNF99, ZNRF1, ZSWIM1, ZSWIM6, ZXDA, ZZZ3

Column: Table1.XLSX-Supplementary_Table_6-Unnamed_19
Caption: Click here for additional data file
Genes (445): AAK1, ABTB3, ADGRF3, ADPRH, AGBL3, AHCYL1, ALDH1A3, ALG11, AMZ1, ANKRD27, ANKRD34B, ANKS1B, AP2B1, AR, ARID4A, ARRDC2, ASXL3, ATG7, ATP6V1C2, ATP8A2, ATXN1L, B3GLCT, B4GALT5, BCAT1, BDP1, BMP2, BMPR1A, BNC2, BPNT2, BRD3, BTN2A1, BTN3A2, C1orf21, C8orf33, CACNA1E, CALB1, CAMK1D, CASR, CCDC116, CCDC6, CCM2, CCNT2, CD80, CD84, CD96, CDC23, CDH17, CDH19, CDKN2AIP, CDON, CEMIP, CETN1, CIAO2A, CIPC, CKAP4, CLCN6, CLPX, CNOT9, COL5A2, COMMD8, CPB2, CPLX2, CPS1, CUL3, CXorf58, DACT3, DAZAP2, DCAF17, DCLK1, DFFA, DHX32, DHX9, DIXDC1, DSCAML1, DTWD1, DYNC2H1, EEIG2, EFCAB11, EFTUD2, EGR1, EIF2AK1, EIF2S2, EIF4E2, ELOVL4, ELOVL6, ELOVL7, EMC3, ENDOV, EPHB2, EPOP, EPOR, ERLIN1, ETS2, EVI2A, EXO1, EXT2, FABP3, FAM107A, FAM120A, FAM120B, FAM168A, FAM174B, FANCL, FBXO33, FCHO2, FFAR2, FLRT3, FOXC1, FOXJ2, FRMPD3, G6PC2, GABPA, GABRB2, GATD3, GCNT1, GFRA2, GHDC, GLIPR2, GLRX5, GOLGA6A, GOLGA6B, GOLPH3L, GPATCH11, GPR158, GPR35, GPR39, GRAMD2B, GSE1, GTF2I, GTF3C2, H6PD, HHEX, HIC2, HIF1A, HIF3A, HK2, HMGN2, HMX2, HNF1B, HS3ST4, HSF5, HSPD1, HYDIN, IFT56, IGF2R, IL22RA2, IL38, ING2, INKA2, INSYN2A, IRGQ, IRS2, ITCH, ITM2A, JADE3, JMJD8, KANSL3, KAT6A, KCND2, KCNH1, KCNIP1, KCTD15, KDSR, KITLG, KLC1, KLF12, KNG1, KPNB1, KRABD4, KRIT1, KRT80, LCOR, LDLRAD4, LHFPL5, LINGO2, LMLN, LMO4, LVRN, M6PR, MAP3K1, MAP3K9, MAPDA, MASP1, MBD6, MBLAC2, MDM4, MEA1, MED14, MFAP3, MLLT11, MMAB, MOBP, MPZL3, MTA3, MTF1, MTX3, MUC13, MXD1, MXRA7, N4BP2L1, NAA40, NAA50, NAB1, NAMPT, NAXE, NCR1, NFASC, NFYB, NIBAN1, NKAPD1, NKIRAS2, NOAZFP, NOSTRIN, NOVA1, NPAS3, NR2C2, NR6A1, NRG1, NSF, NSL1, NTM, NUAK1, NUBP1, OLFM3, OR7A5, OSBPL3, OTUD6B, PABIR3, PAICS, PALD1, PAN3, PAPPA, PARD6G, PATE3, PATZ1, PAXBP1, PCDH15, PDS5A, PFDN4, PHETA2, PHEX, PI4K2A, PITPNB, PKIA, PLA2G12A, PLCH1, PLEKHA7, PLEKHA8, PLEKHG4B, PLEKHM1, PLPPR1, PLPPR4, PLS3, PLSCR2, PLXNA4, PMEPA1, PNMA1, PNN, PNPLA5, POTEM, POU2AF2, PPARA, PPAT, PPIH, PPIL3, PPP1R3B, PPP2R2D, PPP2R3A, PPP2R5C, PRR23D1, PRR23D2, PRX, PSG7, PSME3IP1, PTGFR, PTH, PTPN12, PTPN14, PTPRB, RAB1A, RAB3B, RAB5A, RABGEF1, RAP2A, RBBP4, RBFOX1, RECK, RETREG1, RGSL1, RHCE, RHEB, RHOF, RICTOR, RIMS3, RIOK3, RIPOR2, RNF103, RNF128, RNF222, RORA, RPL7L1, RRAS2, RRP7A, RSPRY1, RUBCN, RUFY3, SAPCD2, SAR1B, SCAF8, SEC14L3, SEC24B, SEC24C, SEMA4A, SEMA4B, SEMA5A, SETX, SEZ6L, SGCD, SGMS1, SH3TC2, SHC4, SHE, SHISA6, SHMT2, SKP2, SLAIN2, SLC14A1, SLC15A4, SLC1A2, SLC25A22, SLC26A7, SLC35A3, SLC35D1, SLC44A1, SLC5A5, SLC6A11, SLC7A11, SLC9A1, SLC9A8, SLFN11, SMUG1, SNRNP27, SNTG1, SORT1, SPAG8, SPCS2, SPIN1, SPOPL, SPRTN, SRF, SSH2, SSR3, SSTR2, STK4, STUM, SUCNR1, SUSD6, SYNPO2, SYT17, TBC1D5, TBL1XR1, TCF12, TCF15, TCF3, TCF7, TDRD9, TENT5A, TEX30, TICAM2, TIMELESS, TM4SF20, TMED7-TICAM2, TMEM120B, TMEM237, TMEM268, TMTC2, TMX4, TNPO1, TOM1L1, TP53INP2, TPP2, TRAF3, TRAFD1, TRDMT1, TRIM39, TSPO2, TUFT1, TUSC2, TXNIP, UBE2E3, UBE2L6, UBN2, UBTD1, UNC5C, UNC5D, UPK2, USP30, UST, VANGL1, VANGL2, VAPB, VAV3, WASF3, WBP1L, WDFY2, WDR33, WWTR1, XPNPEP3, XPO6, ZBTB6, ZDHHC21, ZEB1, ZFX, ZFYVE1, ZFYVE26, ZHX3, ZMYND8, ZNF12, ZNF14, ZNF140, ZNF189, ZNF236, ZNF248, ZNF250, ZNF257, ZNF267, ZNF268, ZNF322, ZNF347, ZNF37A, ZNF397, ZNF544, ZNF566, ZNF615, ZNF681, ZNF708, ZNF721, ZNF75D, ZNF772, ZNF780B, ZNF782, ZNF99, ZPR1, ZRANB2, ZXDC
